Source: Rummagene, which extracts columns of genes from supplementary tables. Genes are given as human symbols even where the study used another organism, and not in the table's order.

Genes (26): UNCX, ZFAND2A, SNX8, PDGFA, CYP2W1, MRM2, TMEM184A, FAM20C, COX19, PRKAR1B, FOXL3, MAFK, GPR146, DNAAF5, MICALL2, MAD1L1, ELFN1, INTS1, NUDT1, GET4, SUN1, EIF3B, PSMG3, ADAP1, GPER1, CHLSN
Column: 13023_2024_Article_3321.nxml-Table_2-Gene

Paper: PMC11330011
